Gene lists read by software from the paper's tables and supplementary files (Rummagene). Names were converted to human gene symbols, whatever the organism studied; row order is not kept.

Genes (11): HEXB, GBE1, DMD, LPL, IDUA, GLB1, PKD1, PLOD1, GAA, OAT, MAN2B1
Column: main.nxml--Gene_affected
Caption: human disease with respect to clinical presentation, patterns of inheritance, histopathology, and biochemistry (see **Table 1**)  Feline Inherited DiseasesaNkLPLPLODPrnGAAGBEGLB1HEXBOATIDUAMANBDMDCLN-1NP-CR-PKPKD1PAX3?

Paper: PMC7150223
